Gene lists read by software from the paper's tables and supplementary files (Rummagene). Names were converted to human gene symbols, whatever the organism studied; row order is not kept.

Genes (5): PTGDS, ATP5MK, CCL2, CP, TF
Column: 467_2016_Article_3485.nxml--Biomarkers
Caption: function in R [40], the final model included both AGP and ceruoplasmin (see Table **2**)  Binary logistic regression models initially including all biomarkers and after variable selection for Cohort 1CoefficientAGPCPVCAM-1LPGDSMCP-1TF

Paper: PMC5203828
